Paper: PMC7760851
Source: Rummagene, which extracts columns of genes from supplementary tables. Genes are given as human symbols even where the study used another organism, and not in the table's order.

Column: genes-11-01436.nxml--Genes
Caption: calculated by reads per kilobase per million mapped reads (RPKM) and is summarized in **Table 2**  Comparison of RNA-Seq expression with reads per kilobase million (RPKM) of the selected gene between TNBC and non-TNBC samplesST3GAL2ST3GAL3ST3GAL5ST6GAL1ST6GALNAC3ST6GALNAC4ST8SIA1ST8SIA3
Genes (8): ST3GAL2, ST3GAL3, ST3GAL5, ST6GAL1, ST6GALNAC3, ST6GALNAC4, ST8SIA1, ST8SIA3
